Paper: PMC5918339
Source: Rummagene, which extracts columns of genes from supplementary tables. Genes are given as human symbols even where the study used another organism, and not in the table's order.

Column: mmc2.xlsx-Table_S2-ENS_1; mmc2.xlsx-Table_S2-ENS_2
Caption: gene pairs out of 19,522 with a correlation of r = |0.000001| (Figure S2B; **Tables S2**)  Table S2. Gene-Pair Correlation
Genes (387): A1CF, AANAT, AASDHPPT, ABCA5, ABCB9, ACSL3, ACTC1, ACVR1, ADAD1, ADAM17, ADAMTS10, ADGRF3, ADPRM, AFM, AK2, AKIRIN1, AKNA, ALAS1, ANGEL1, ANKLE2, ANKRD39, APOH, APOOL, AREL1, ARFIP2, ARMC2, ARMC8, ARPP21, ATAD1, ATP5F1B, B3GNT5, B4GALNT3, BAIAP2, BANF2, BCL11A, BMP8A, BRAP, BRD3, C11orf52, C12orf76, C1RL, C1orf74, C3orf38, C4orf54, C5orf34, CACNA1I, CAP1, CAPN3, CARD18, CASP2, CASP3, CBX6, CCDC198, CCDC38, CCL20, CCL24, CCL8, CCNB2, CCNH, CCNK, CCNO, CD300C, CDC25A, CDC42EP1, CDC45, CDK11B, CDK5R2, CEBPB, CELF1, CEMP1, CHD9NB, CHIC2, CHRNB3, CILP, CLDN10, CLDN14, CLDN9, CLEC11A, CLEC4F, CMKLR2, CMTR2, COMMD2, COMMD6, COPB1, COPS9, CPNE1, CPNE5, CROCC2, CRTAM, CSMD3, CUBN, CXCR4, CYFIP1, CYP3A5, DBT, DCPS, DDX17, DDX60, DENND4B, DERL2, DHX35, DIRAS2, DLG3, DLGAP5, DMWD, DMXL2, DNAJC5G, DNAL4, DSG4, DTD2, DUS3L, EIF2S1, EIF3B, EIF4G3, EP400, EXOG, F5, FAM120B, FAM167A, FAM86B1, FAM90A1, FAM90A26, FERMT1, FFAR3, FREY1, FTCD, FYTTD1, GABBR1, GALNT6, GATA1, GJA4, GJC3, GLB1L, GLUL, GMEB2, GPAT2, GPATCH8, GPHA2, GPN1, GPR139, GPR146, GPR152, GPR25, GPR63, GRSF1, GTF2IRD2B, GTF3C4, HARS2, HDAC2, HEATR5A, HEPACAM2, HMGCLL1, HRAS, HSFX1, HSP90AB1, HSPA5, HUS1B, IFIH1, IGSF8, IHO1, IL23R, IL2RG, INF2, INPP5A, ITM2A, IZUMO4, JKAMP, KANK2, KATNA1, KCNH2, KCTD12, KEL, KHK, KIAA1755, KLF11, KLHL31, KLHL7, KLK13, KRT4, LDB1, LHFPL5, LIME1, LRFN4, LTO1, MAFA, MAFG, MAPK8IP2, MARK2, MAX, MCRIP1, MCUB, MED9, MEIS1, MEN1, MESD, METTL25B, MINAR1, MLNR, MME, MMP14, MOBP, MOGAT3, MPV17L2, MRPL3, MRPL35, MRPL49, MRPL57, MSX1, MTMR12, MTMR14, MYL1, MYZAP, NADK2, NALF1, NBPF1, NCAPH2, NCKIPSD, NDUFA9, NDUFB4, NECAB2, NEDD8, NEK8, NF1, NFIB, NFKBIB, NLRC4, NLRP12, NMU, NOX3, NOXO1, NRN1, NT5C2, OAT, OFD1, OPLAH, OPN4, OR1N1, OTUD6A, PAK1, PAM, PARP14, PCDHGB6, PDK2, PDZD4, PELI3, PGAM2, PGAM4, PIK3AP1, PIK3C2G, PINLYP, PITHD1, PKM, PKN2, PKN3, PLA2G2A, PLEKHA1, PLRG1, PMF1-BGLAP, POLR2B, POU2AF1, PPAN, PPARD, PPP1R10, PRKCA, PSAT1, PSMD13, PSMD8, PTPN23, QDPR, QSOX1, RAB13, RALBP1, RANGRF, RASL10B, RBM3, RC3H2, REL, REPS1, RFX4, RHAG, RIF1, RIPPLY1, RMI2, RND1, RNF212B, RPEL1, RSKR, RTKN2, S1PR3, SCN2B, SCN3B, SCN5A, SCYL3, SEC23B, SEMA3E, SEMA5A, SETD4, SHANK3, SIN3A, SIX5, SLAMF7, SLC17A9, SLC24A3, SLC24A4, SLC25A24, SLC25A28, SLC35A4, SLC38A2, SLC5A2, SLC6A20, SMCO1, SMG1, SMIM14, SMIM15, SPATA18, SPATA31A1, SPHK2, SPMIP5, SPOCK3, STOML3, STPG4, TAC4, TAF13, TARS1, TBC1D10C, TBX6, TCEA1, TCIM, TCTA, TCTN3, TENM4, TIMM23, TIMM44, TMEM120A, TMEM151B, TMEM178A, TMEM184A, TMEM209, TMEM234, TMEM238L, TMEM33, TMEM35A, TMEM67, TMEM79, TNFRSF12A, TNNI2, TPRN, TPTE2, TRIML2, TRMT10B, TRMT6, TSC22D4, TSPAN18, TTC8, TWSG1, TXNRD1, UBL7, UNKL, USH2A, VAMP8, VDAC2, VENTX, VLDLR, WDFY1, WDR90, YPEL1, ZAP70, ZBTB17, ZBTB38, ZBTB46, ZDHHC19, ZFAND4, ZFAND6, ZIM2, ZNF264, ZNF28, ZNF33B, ZNF414, ZNF571, ZNF680, ZNF699, ZNF738, ZNF772, ZNF875, ZNG1C, ZP3, ZSCAN21

Column: mmc2.xlsx-Table_S2-Symbol_1; mmc3.xlsx-Table_S3-Symbol
Caption: gene pairs out of 19,522 with a correlation of r = |0.000001| (Figure S2B; **Tables S2**)  Table S2. Gene-Pair Correlation
Genes (394): AASS, ABCB4, ABCB5, ABCC8, ABHD5, ACP3, ACSM3, ADAM22, ADIPOR2, AGK, AGPS, AK2, AKAP8L, ALDH3B1, ALOX5, ALS2, ANGEL1, ANKIB1, ANLN, ANOS1, AOC1, AP2B1, APBA3, ARF5, ARHGAP33, ARHGAP44, ARSD, ARX, ASB4, ATOSB, ATP1A2, ATP2C1, BAD, BAIAP2L1, BAIAP3, BAZ1B, BID, BLTP2, BRCA1, BTBD7, BTK, CACNA1G, CACNA2D2, CACNG3, CALCOCO1, CALCR, CAMK1G, CAMKK1, CAPN1, CASP10, CCDC124, CCDC88C, CCL26, CD22, CD38, CD4, CD6, CD74, CD79B, CD9, CD99, CDC27, CDK11A, CDKL3, CDKL5, CEACAM21, CEACAM7, CELSR3, CEP68, CFH, CFLAR, CFTR, CHDH, CIAPIN1, CLCA1, CLCA4, CLCN6, CLDN11, CLK1, CNTN1, COPZ2, COX10, COX15, CRAMP1, CREBBP, CRLF1, CROT, CRY1, CSDE1, CX3CL1, CYB561, CYP24A1, CYP26B1, CYP51A1, CYTH3, DBF4, DBNDD1, DCN, DDX11, DHX33, DLEC1, DLX6, DNAH9, DNAJC11, DNASE1L1, DPEP1, DPF1, DPM1, DVL2, DYRK4, E2F2, EHD3, ELAC2, ELOA, ELOVL5, ENPP4, ERCC1, ETV1, ETV7, EXTL3, FAM76A, FARP2, FBXL3, FGR, FIRRM, FKBP4, FMO1, FMO3, FUCA2, FUZ, FYN, GABRA3, GAS7, GCFC2, GCLC, GDE1, GGCT, GIPR, GLT8D1, GPRC5A, GTF2IRD1, HCCS, HEATR5B, HEBP1, HECW1, HFE, HGF, HHATL, HIVEP2, HOXA11, HS3ST1, HSPB6, IBTK, ICA1, IDS, IFFO1, IFRD1, IGF1, IL20RA, IL32, ISL1, ITGA2B, ITGA3, ITGAL, IYD, JARID2, KDM1A, KDM5D, KDM7A, KLHL13, KMT2E, KRIT1, KRT33A, LAMP2, LAP3, LARS2, LAS1L, LASP1, LDAF1, LGALS14, LIG3, LRRC23, LTF, LUC7L, LYPLA2, M6PR, MAD1L1, MAMLD1, MAN2B2, MAP3K14, MAP3K9, MAP4K3, MAP4K5, MAPK8IP2, MARCO, MARK4, MASP2, MATK, MATR3, MBTD1, MBTPS2, MCUB, MDH1, MED24, MEOX1, METTL13, MGST1, MKS1, MLXIPL, MMP25, MPND, MPO, MRC2, MSL3, MTMR11, MTMR7, MVP, MYCBP2, MYH13, MYLIP, NADK, NCAPD2, NCDN, NDUFAB1, NDUFAF7, NFIX, NFYA, NIPAL3, NISCH, NME2, NOS2, NOX1, NPC1L1, NR1H4, NUB1, NUDCD3, OSBPL7, PAF1, PAFAH1B1, PAX6, PAX7, PDK2, PDK4, PGLYRP1, PGM3, PHF7, PHLDB1, PHTF2, PIGQ, PIK3C2A, PKD1, PLAUR, PLEKHG6, PLXND1, PNPLA4, POLA2, POLDIP2, POLR2J, POLR3B, POMT2, PON1, PPP5C, PRDM11, PRICKLE3, PRKAR2B, PROM1, PRSS21, PRSS22, PRSS3, PSMB1, PSMC4, PTBP1, QPCTL, RABGAP1, RAD52, RALA, RALBP1, RANBP9, RBM5, RBM6, RECQL, REV3L, REX1BD, RGPD5, RHBDD2, RHBDF1, RHOBTB2, RNF14, RNF216, RPAP3, RPS20, RPUSD1, RUFY3, RWDD2A, SARM1, SCIN, SCMH1, SCN4A, SCYL3, SEC62, SELE, SEMA3B, SEMA3F, SEMA3G, SKAP2, SLC11A1, SLC13A2, SLC22A16, SLC25A13, SLC25A39, SLC25A5, SLC30A9, SLC38A5, SLC4A1, SLC6A13, SLC6A7, SLC7A14, SLC7A2, SNAI2, SNX11, SOX8, SPAG9, SPATA20, SPPL2B, SPRTN, SS18L2, ST3GAL1, ST7, ST7L, STAB1, STARD3NL, STEEP1, STMN4, STPG1, SYN1, SYPL1, SYT13, SYT7, TAC1, TACC3, TBXA2R, TEAD3, TENM1, TFAP2B, TFAP2D, TFPI, THSD7A, TKTL1, TMEM132A, TMEM176A, TMEM98, TNFRSF12A, TNMD, TRAF3IP3, TRAPPC6A, TSPAN6, TSPAN9, TSPOAP1, TSR3, TTC19, TTC22, TTC27, TYROBP, UBE3C, UBR7, UFL1, UPF1, UPP2, UQCRC1, USH1C, UTP18, VPS41, VPS50, VSIG2, VTA1, WAS, WDR54, WIZ, WNT16, WWTR1, XYLT2, YAF2, YBX2, ZBTB32, ZC3H3, ZFX, ZMYND10, ZMYND11, ZNF195, ZNF200, ZNF207, ZNF263, ZNF582, ZRANB1

Column: mmc2.xlsx-Table_S2-Symbol_2
Caption: gene pairs out of 19,522 with a correlation of r = |0.000001| (Figure S2B; **Tables S2**)  Table S2. Gene-Pair Correlation
Genes (393): AASS, ABCB4, ABCB5, ABCC8, ABHD5, ACP3, ACSM3, ADAM22, ADIPOR2, AGK, AGPS, AK2, AKAP8L, ALDH3B1, ALOX5, ALS2, ANGEL1, ANKIB1, ANLN, ANOS1, AOC1, AP2B1, APBA3, ARF5, ARHGAP33, ARHGAP44, ARSD, ARX, ASB4, ATOSB, ATP1A2, ATP2C1, BAD, BAIAP2L1, BAIAP3, BAZ1B, BID, BLTP2, BRCA1, BTBD7, BTK, CACNA1G, CACNA2D2, CACNG3, CALCOCO1, CALCR, CAMK1G, CAMKK1, CAPN1, CASP10, CCDC124, CCDC88C, CCL26, CD22, CD38, CD4, CD6, CD74, CD79B, CD9, CD99, CDC27, CDK11A, CDKL3, CDKL5, CEACAM21, CEACAM7, CELSR3, CEP68, CFH, CFLAR, CFTR, CHDH, CIAPIN1, CLCA1, CLCA4, CLCN6, CLDN11, CLK1, CNTN1, COPZ2, COX10, COX15, CRAMP1, CREBBP, CRLF1, CROT, CRY1, CSDE1, CX3CL1, CYB561, CYP24A1, CYP26B1, CYP51A1, CYTH3, DBF4, DBNDD1, DCN, DDX11, DHX33, DLEC1, DLX6, DNAH9, DNAJC11, DNASE1L1, DPEP1, DPF1, DPM1, DVL2, DYRK4, E2F2, EHD3, ELAC2, ELOA, ELOVL5, ENPP4, ERCC1, ETV1, ETV7, EXTL3, FAM76A, FARP2, FBXL3, FGR, FIRRM, FKBP4, FMO1, FMO3, FUCA2, FUZ, FYN, GABRA3, GAS7, GCFC2, GCLC, GDE1, GGCT, GIPR, GLT8D1, GPRC5A, GTF2IRD1, HCCS, HEATR5B, HEBP1, HECW1, HFE, HGF, HHATL, HIVEP2, HOXA11, HS3ST1, HSPB6, IBTK, ICA1, IDS, IFFO1, IFRD1, IGF1, IL20RA, IL32, ISL1, ITGA2B, ITGA3, ITGAL, IYD, JARID2, KDM1A, KDM5D, KDM7A, KLHL13, KMT2E, KRIT1, KRT33A, LAMP2, LAP3, LARS2, LAS1L, LASP1, LDAF1, LGALS14, LIG3, LRRC23, LTF, LUC7L, LYPLA2, M6PR, MAD1L1, MAMLD1, MAN2B2, MAP3K14, MAP3K9, MAP4K3, MAP4K5, MAPK8IP2, MARCO, MARK4, MASP2, MATK, MATR3, MBTD1, MBTPS2, MCUB, MDH1, MED24, METTL13, MGST1, MKS1, MLXIPL, MMP25, MPND, MPO, MRC2, MSL3, MTMR11, MTMR7, MVP, MYCBP2, MYH13, MYLIP, NADK, NCAPD2, NCDN, NDUFAB1, NDUFAF7, NFIX, NFYA, NIPAL3, NISCH, NME2, NOS2, NOX1, NPC1L1, NR1H4, NUB1, NUDCD3, OSBPL7, PAF1, PAFAH1B1, PAX6, PAX7, PDK2, PDK4, PGLYRP1, PGM3, PHF7, PHLDB1, PHTF2, PIGQ, PIK3C2A, PKD1, PLAUR, PLEKHG6, PLXND1, PNPLA4, POLA2, POLDIP2, POLR2J, POLR3B, POMT2, PON1, PPP5C, PRDM11, PRICKLE3, PRKAR2B, PROM1, PRSS21, PRSS22, PRSS3, PSMB1, PSMC4, PTBP1, QPCTL, RABGAP1, RAD52, RALA, RALBP1, RANBP9, RBM5, RBM6, RECQL, REV3L, REX1BD, RGPD5, RHBDD2, RHBDF1, RHOBTB2, RNF14, RNF216, RPAP3, RPS20, RPUSD1, RUFY3, RWDD2A, SARM1, SCIN, SCMH1, SCN4A, SCYL3, SEC62, SELE, SEMA3B, SEMA3F, SEMA3G, SKAP2, SLC11A1, SLC13A2, SLC22A16, SLC25A13, SLC25A39, SLC25A5, SLC30A9, SLC38A5, SLC4A1, SLC6A13, SLC6A7, SLC7A14, SLC7A2, SNAI2, SNX11, SOX8, SPAG9, SPATA20, SPPL2B, SPRTN, SS18L2, ST3GAL1, ST7, ST7L, STAB1, STARD3NL, STEEP1, STMN4, STPG1, SYN1, SYPL1, SYT13, SYT7, TAC1, TACC3, TBXA2R, TEAD3, TENM1, TFAP2B, TFAP2D, TFPI, THSD7A, TKTL1, TMEM132A, TMEM176A, TMEM98, TNFRSF12A, TNMD, TRAF3IP3, TRAPPC6A, TSPAN6, TSPAN9, TSPOAP1, TSR3, TTC19, TTC22, TTC27, TYROBP, UBE3C, UBR7, UFL1, UPF1, UPP2, UQCRC1, USH1C, UTP18, VPS41, VPS50, VSIG2, VTA1, WAS, WDR54, WIZ, WNT16, WWTR1, XYLT2, YAF2, YBX2, ZBTB32, ZC3H3, ZFX, ZMYND10, ZMYND11, ZNF195, ZNF200, ZNF207, ZNF263, ZNF582, ZRANB1

Column: mmc6.xlsx-Table_S6-symbols
Caption: (Y) Image-based quantification of population expression level for glia-associated markers. See also **Table S6**  Table S6. RNA Expression Comparison with ICC Imaged Markers
Genes (11): CD44, FABP7, GFAP, NES, NFIA, S100B, SLC1A2, SLC1A3, SOX2, SOX9, VIM

Column: mmc4.xlsx-Table_S4-Symbol
Caption: al., 2015, Spaethling et al., 2017 showed similar heterogeneity in gene expression across models (**Table S4**)  Table S4. Comparison of Astrocyte RNA Marker Selections
Genes (60): ACSBG1, ADGRV1, AGT, ALDH1L1, ALDOC, APOE, AQP4, ATP13A4, BMPR1B, C16orf89, CBS, CCK, CD44, CHRDL1, CLU, CTH, CYBRD1, DIO2, FGFR3, GABRB2, GFAP, GJA1, GJB6, GLI3, GLIS3, GLUD1, GLUD2, GLUL, GPR37L1, HGF, ITGA7, ITGB4, KCNJ10, MGST1, NFIA, NFIB, NFIX, NWD1, PAQR6, PPP1R3C, PRODH, RANBP3L, RNF43, S100B, SDC4, SFXN5, SLC14A1, SLC1A2, SLC1A3, SLC25A18, SLC30A10, SLC39A12, SLC4A4, SLCO1C1, SORCS2, SOX9, TNC, TRIM66, VIM, WIF1

Column: mmc5.xlsx-Table_S5-Unnamed_0
Caption: VIM (Figures S3B–S3F). Image-based quantification highlighted the heterogeneity in marker expression (Figure 3Y and **Table S5**)  Table S5. Quantification of Immunocytochemical Data
Genes (9): CD44, FABP7, GFAP, NES, NFIA, S100B, SOX2, SOX9, VIM
